Paper: PMC9911985
Gene lists read by software from the paper's tables and supplementary files (Rummagene). Names were converted to human gene symbols, whatever the organism studied; row order is not kept.

Column: mmc1.xlsx-nsp7-Position_A
Caption: Supplementary data 1
Genes (6): KRT27, KRT7, PSMD1, RPS24, RPS25, RPS26
